Source: Rummagene, which extracts columns of genes from supplementary tables. Genes are given as human symbols even where the study used another organism, and not in the table's order.

Genes (19): HSPG2 LAMC1 IL2RA IBSP LAMB1 IL6 ANGPT2 COL6A2 SPP1 THBS1 COL4A2 FN1 COL1A1 SDC1 ITGA5 COL1A2 COL6A3 COL4A1 VEGFA
Column: DataSheet1.docx-2-Official_Symbol
Caption: Click here for additional data file

Genes (25): NOX4 SDC1 IL6 HSPG2 PLAU THBS1 SST GRIN1 COL1A2 VEGFA THBD ITGA5 LUM COL4A1 NTSR2 FN1 COL4A2 MMP9 COL3A1 PLAUR SERPINE1 COL1A1 GABRD PRLHR HRH3
Column: DataSheet1.docx-3-Official_Symbol
Caption: Click here for additional data file

Paper: PMC8502821
